Source: Rummagene, which extracts columns of genes from supplementary tables. Genes are given as human symbols even where the study used another organism, and not in the table's order.

Genes (6): FLT3LG, GAS1, IL3, IL36R, NOTCH1, TNFRSF12A
Column: 41598_2025_30561_MOESM1_ESM.xlsx-GO_BP-Genes

Genes (5): FLT3LG, GAS1, IL3, IL36R, NOTCH1
Column: 41598_2025_30561_MOESM1_ESM.xlsx-GO_MF-Genes

Genes (5): IL17F, IL22, IL2RA, IL7, TREM1
Column: 41598_2025_30561_MOESM4_ESM.xlsx-Reactome-Genes; 41598_2025_30561_MOESM4_ESM.xlsx-GO_BP-Genes

Genes (22): CCL2, CCL5, CD80, CD86, CNTF, CSF2, CXCL5, HGF, ICAM1, IL10, IL13, IL17F, IL2, IL22, IL3, IL4, IL6, IL7, KITLG, PPBP, TIMP1, VEGFA
Column: 41598_2025_30561_MOESM6_ESM.xlsx-Edges_by_Network-Node_Source_query_term

Genes (25): CCL2, CCL27, CCL5, CD86, CNTF, CSF2, CXCL5, FLT3LG, HGF, ICAM1, IL10, IL13, IL17F, IL2, IL3, IL4, IL6, IL7, PDGFA, PPBP, PRLR, TIMP1, TIMP2, TREM1, VEGFA
Column: 41598_2025_30561_MOESM6_ESM.xlsx-Edges_by_Network-Node_Target_query_term

Paper: PMC12780111
